Paper: PMC11073998
Source: Rummagene, which extracts columns of genes from supplementary tables. Genes are given as human symbols even where the study used another organism, and not in the table's order.

Column: 41375_2024_2235_MOESM9_ESM.xlsx-THP1_phosphoproteome-Unnamed_2
Genes (2371): YBX1, CERS2, WARS1, WAC, CD33, SP100, ACTR3, ERF, TP53RK, ZNF316, VWA7, ZC3H18, TAF15, UBN2, MGMT, LRRFIP1, SF3B2, DAXX, EXOC6, OSBPL9, LPCAT2, ADAR, MRPS18B, CDCA2, TKT, PATL1, SLC4A1AP, PROSER2, NCOA2, PTPRC, LRRFIP2, USP47, NOSIP, SLFN13, PRPF38B, WNK1, RPS17, FSCN1, SH3BP2, STK11, ARHGAP27, CYLD, H1-4, DEK, TKTL1, TMEM192, BIN1, ATP1A1, SAAL1, RRP7A, IRAG2, PACC1, MRFAP1, KIF2C, PHC3, KIF4A, RPS6KB1, EHBP1L1, ARNT, HOMEZ, ACAD9, HNRNPA2B1, CNTROB, PPFIBP1, SRP19, PSMF1, RBM23, KTN1, SHC1, BRAF, KIF23, PPP1R12C, ESF1, TICRR, XRCC5, AFTPH, PFKFB3, PHF6, TONSL, ALYREF, GON4L, CDK12, ESCO1, MSH6, HEXIM2, AMPD2, AFF1, CASP8, LNPK, CHD6, SKIC2, CD2BP2, MVB12B, CCT3, PPP1R12A, MEF2D, MAX, PPP1R3G, P4HB, SREK1IP1, SCAF8, ZC3HC1, CCDC6, CCND3, PDCD6IP, RPL30, PNPLA2, RSL1D1, CTDP1, TBC1D14, PRPF6, TRIP12, RB1CC1, DMAP1, TSC22D4, SRSF2, S100A11, BIN2, DDX42, XAB2, ZNF408, UBE2O, SYNCRIP, RAP1GAP2, ASCC3, DBR1, TTLL12, NIN, SAC3D1, ATF7, C2CD5, PPP6R2, PVR, NSUN2, RNPS1, TXLNA, MAP4K1, PABPN1, HSPH1, WDR75, FRA10AC1, HSPA4, CDC16, RBMXL1, PDZD7, ACAP2, NPAT, AGAP3, NCAPH, LMNB1, UIMC1, CPD, VPS50, IRF2BP1, PSMB10, DCP1A, YTHDF2, SVIL, HCFC1, FLNA, PARP1, NCAPD3, ATXN1, CBX3, ARAF, STOML2, CUL3, ANAPC4, CLIC6, SIRT6, WBP4, SAMHD1, MCM7, ANKRD28, PTPRF, BAZ2B, RNASEH1, RBM33, FANCD2, RALGPS2, SAP30BP, CENPL, ASXL2, AP3D1, OBI1, ERC1, KAT6B, R3HDM2, TXNDC5, SPI1, TRIM13, LTB4R, TIMELESS, USP39, NSFL1C, OSBP, INTS13, NF1, ATP11B, UBE2J1, COPB2, TMEM154, CAST, ADD2, DNM1L, RBM27, PRRC2C, ACBD3, POLE, KDM2B, SNX3, BEND5, ZNF644, ACTL6A, CRKL, CDK11A, NUF2, PSEN1, ATP2A2, RANBP1, LRPAP1, TRUB1, SYAP1, SMIM1, ANKLE2, ZNF646, TANC2, RPL12, MTA3, RECQL5, NEK3, SERINC3, NRDC, EIF3E, PHACTR2, PTOV1, DKC1, BLOC1S3, DDX24, OSBPL8, MON2, ZFC3H1, SLIRP, WDR77, ZKSCAN1, TMEM237, WASHC2C, BLTP3B, MCM3AP, STK10, MTA1, JCAD, INPP5D, C19orf47, SSH3, PSMA3, SLC35B2, LENG8, PAFAH1B2, TRIM25, FAM76B, CLSPN, HAUS6, SH3BP5L, HUWE1, NR2C2, RPL3, MAP2K7, C9orf78, PIP4P1, PSMD1, METTL3, PPP6R3, CDK7, CENPA, TAF12, PLCB2, APOBR, AFF4, APBB1IP, PRCC, APLP2, NUSAP1, WAPL, GPSM3, MCM4, USP28, FASTKD4, NAGK, NFATC2, GLRX3, ZNRF2, BIRC6, NCAPD2, NAA38, IMPDH2, SKP1, OCIAD1, NOM1, CWC27, AK2, RALGAPB, CASP4, RPS27, CTR9, FES, ZC3H11A, HIRIP3, RB1, ST13, SETD2, RSF1, PPP2R5D, ZNF691, RBBP8, CTNND1, ASF1A, TP53BP1, ARCN1, ARMC1, PBRM1, NBEAL2, USP15, RUNDC1, ALAD, DNMT3A, TNIK, ANKRD27, PAPOLG, TUBA1B, MAP3K4, CRTC2, BRF2, TELO2, BNIP2, CIAPIN1, PPP4R3A, PPP1R3D, TREX1, PDLIM1, UBE2E2, RUNX1, RPS10, PUM2, INTS6, SZRD1, ACAT1, PRPF3, EPB41L2, SMG7, SDE2, PLA2G4A, ARHGEF17, SPG11, KAT8, GTF3C1, NFATC1, ATG2B, TRIM24, HMG20A, SRPRA, MBIP, NCBP3, NDE1, EIF3M, UNC45A, EXOC2, LEO1, DCUN1D5, PRDM8, CEP170, AGTRAP, CKB, FLNC, LMOD1, CSTF2T, UGDH, PTPN23, GYS1, PTMS, CHAF1A, BSG, ARHGEF1, H1-0, HCN4, EDC3, CDK2, IGF2R, RRP1, SAXO3, TTK, RALY, TIMM21, CABIN1, SUPT6H, SLAIN2, REXO1, CASC3, PHACTR4, IK, EHMT2, CTIF, PHF14, PCYT1B, HIVEP3, ARHGAP12, NELFB, TMEM161A, MOCS3, RBM39, GATAD2A, SLC1A5, MTOR, TFIP11, NOP58, RASGRP2, KMT2A, TLN1, RPS27A, PIEZO1, PNN, CHMP2B, PLD1, TOMM34, ZNF106, POGZ, RBBP4, RNF169, TAGLN2, FAM114A1, HMGA1, CNPY3, VAPA, FBL, DTNBP1, STAMBP, BRPF1, MICALL2, CACTIN, KAT6A, TNRC18, KANSL1, MYBBP1A, ERICH1, XBP1, CCAR2, KGD4, GRK2, NIPBL, GBE1, FIP1L1, SMAP2, DNPH1, PCF11, NOP56, RPS14, ZNF22, IMMT, EMD, TBC1D22A, HNRNPDL, EEPD1, PASK, WDFY4, NUMB, ARMS2, SLC25A46, RWDD4, LSM12, PRR12, FAAP100, GTF2F1, DCP1B, INTS1, SMC5, BRF1, CPAP, VRK1, GNAS, CLN6, STMN1, BAG2, RBM14, LMNB2, PEA15, PAN2, BLTP3A, MEF2C, KIF15, APC, APEH, EP400, LRMDA, CELF1, SH2D3C, RPS6, TBC1D1, SH3KBP1, TAF6, GPRASP2, GTSE1, PHF2, WDR20, FHOD1, CNP, TAOK1, TLK1, MIA2, SPTAN1, DCAF10, CCNB2, GPALPP1, TRRAP, NKTR, CAND1, SSB, HOMER3, DENR, DOCK7, HPS5, SHARPIN, TRA2B, ARRB1, BNIP3, NONO, STAG2, RBM17, CARD9, TMOD3, SMC4, MIDEAS, RBBP6, SATB2, EIF2B5, RABEP1, SUZ12, AMBRA1, PAF1, MYO18A, ZC3HAV1, NACA, BUD13, KIF5B, BCKDHA, TCP11L1, CAMK2D, OFD1, CIC, ZNF624, KLF3, LAS1L, GSK3A, TCF3, PJA2, LSM14A, GPS1, PDE4D, ENSA, PSIP1, PRAM1, BRD7, FRMD8, NCF4, EAF1, ZZEF1, BAIAP2, CERT1, MEIS1, ZDHHC5, CUL9, LARP7, SGO2, ARPC4, DDX20, RRP8, CEPT1, CEP128, CCNYL1, ANKIB1, ATN1, KRI1, NUB1, MAGOHB, SFPQ, CXorf38, ELAC1, MED14, RAB3GAP2, ITGA4, PITPNM1, NOP2, PTBP3, ATRX, FLI1, ANKRD13D, CHTF18, ARHGAP4, ITPR1, SCAMP2, CENPC, RABGEF1, ZNF496, EIF4G1, GIT2, KTI12, ZRSR2, EEIG2, PDLIM2, OPLAH, HSPA8, HMGN1, TAOK2, SH3GL1, LARP4B, RCOR1, SH3BP1, ANKS1A, CYBRD1, PRPF31, POLA2, DNAJC5, SRSF5, SMARCC1, GSE1, COPE, DCAF5, BRIP1, SRRT, FXR1, PAK1IP1, ZYX, RANBP2, RBMX2, MAP4K4, GFI1, STUB1, ARHGEF6, ABCF1, SEC23B, RPS6KA1, ESS2, CAP1, PPAN, HSPA9, IARS1, GAS7, UFD1, STX7, GAB2, AAAS, FBXO4, TAF1, FRY, TNRC6C, UBE2E3, DBN1, RAF1, DFFA, TOPORS, FERMT3, GAPT, DNAJC11, IGF2BP1, TANK, ITPR3, MLLT6, SNX17, KAT7, TNRC6B, FRYL, CMIP, MYH9, METTL16, ORC2, VCPIP1, SND1, TOX4, PAICS, PHF12, PCNP, LCP1, GPCPD1, ZEB2, USP32, DENND1A, SP110, DDX50, SRSF8, CCNK, LAT2, TBC1D9B, CCNL1, SCAF11, NADK, OTUD7B, SLC39A7, PDS5A, TRAPPC12, NAB2, RBBP5, SETD1B, DCLRE1A, LAT, UBE4B, PGM3, PALM, CHAMP1, PKN2, GIGYF2, RRP1B, WDR7, MICAL3, ELF1, TOP1MT, ECPAS, HSPB1, BRD9, CLTA, PLEC, CAMKK2, PIK3AP1, ACLY, FOXP4, SCAF4, HSP90AB1, FANCE, NUP62, CARHSP1, RETREG2, XPO1, SAP130, MACROH2A1, SENP3, PGD, ETV6, SNRNP70, SMC1A, TACC3, ANAPC1, GTF2F2, OSBPL3, LRCH4, PHF10, DMD, HP1BP3, BLTP1, PYM1, DOCK6, SLC38A1, MTMR3, RPL31, C1orf35, NUP98, INTS5, PKN3, HDGF, PALM2AKAP2, NCOA5, IKZF4, KIF11, SEC24B, GNL1, SEC22B, DCP2, MYO1C, ALDH3A2, DSN1, RAB22A, SNRNP200, WDR4, EIF4ENIF1, PDLIM4, DPF2, RAB7A, SNIP1, MAP7D1, TPD52L2, DOCK2, ZNF669, STX4, UTP14C, TFEB, ATP2C1, DNTTIP2, MCM6, PPIH, TFG, INPPL1, RBMXL2, BCR, IVNS1ABP, ARK2N, RFX5, RANBP3, PIK3R2, REEP4, GSK3B, NAP1L4, MTFR1L, GMPS, CRABP1, POLDIP2, SRPRB, ZNF574, GPHN, CCDC61, TERF2IP, VGLL4, CCDC106, PRKAR1B, NUP93, YEATS2, SEC62, AGFG1, CLCN7, SF3B1, ING4, EI24, SSR3, RAP1GAP, PTPN2, LYAR, CD276, ZNF687, ATP2B1, FAM53C, MOV10, PWP1, NUP88, KDM4B, R3HDM1, MRTFA, CLASP2, SFSWAP, SLA, GOLGA4, SETX, DNAJC2, H3-7, SUPT16H, NRDE2, MAP3K11, MCM2, BEND3, TACC1, BCL9L, RAPGEF6, ARMC8, RPL34, GLCCI1, DUT, CSDE1, GCC2, FOSL2, PLIN5, PFKP, GARRE1, SEPTIN9, PPIP5K2, MYPOP, ZFYVE26, PIK3R1, NUP155, USP5, RAPGEF1, ALDOA, RPL4, TLN2, XPC, ZNF800, HNRNPF, MBD1, CNOT12, ITSN2, TMEM94, SUPT20H, PIP4P2, HSF1, AXIN1, PTDSS1, DLGAP4, ZMYM3, BACC1, PNKP, RFLNB, CASKIN2, PTGES3, RAD9A, EIF3A, KIF18B, ARID3A, NHERF1, GDI2, DDB2, NUP214, PPFIBP2, SUDS3, POLR1E, PHKA2, ARID4A, SF3A3, ARHGAP17, TFCP2, CIT, VSIR, ZCCHC8, SRSF10, SPAG1, ZFP90, HSP90B1, NOL9, NFATC2IP, MED26, PGK1, ADAMTS14, STK36, SNRPD2, CENPF, NUMA1, HNRNPC, POLL, EPS15, ARAP1, KDM5B, MAP4, HNRNPA0, FNBP4, DCAF12, SIRT2, PIKFYVE, PCBP2, NOL6, PNISR, OPTN, PCM1, CCDC92, TP53BP2, NKAP, PABPC4, MON1B, CREB1, CBL, SHROOM1, APIP, RREB1, BCL7B, C1orf52, WDR81, CHD1, CEP76, STIM2, DEF6, ARPP19, USP4, DUSP28, DDX23, RSRC1, THRAP3, ANP32B, KIDINS220, ZC3H13, MARCKS, NFYA, USP13, CRK, SCYL2, CAPZA1, EIF4A3, RBM7, HDLBP, CHMP3, YWHAE, MAPK1IP1L, PPHLN1, DOC2A, FHL1, TCF20, RIF1, H2AX, TGS1, ABR, NUCKS1, KHDRBS1, RAD50, NEFL, PCIF1, C1QBP, LRWD1, CCT6A, SERBP1, TMEM115, TCEAL1, COASY, LRRC47, VIM, RRBP1, ZRANB2, PCGF6, MCRIP2, TBC1D15, KPNB1, VAV3, NAP1L1, CUL4A, SP140L, TMEM245, CDYL, MORC3, ZBTB21, GRN, DNAJC1, RAC1, SMARCAL1, ASAP1, PHC1, CDK5RAP2, CDK13, TOMM20, NCKAP5L, NOL8, ATP5F1B, NUCLEOLIN, POC5, YBX3, MAGEC1, ACACA, PPP1R18, VRK3, BBX, GANAB, ARHGEF40, ITGB2, MIA3, PRKAB1, NR1H3, MARCKSL1, MSL1, CHD7, PRKCD, YTHDC1, MCM3, ZNF362, MAPKAP1, CLUH, GPATCH8, LARP1, PHIP, MIS18BP1, ATG16L2, ARFIP1, EML3, MARS1, SPEN, HELZ, PPP1CA, NELFE, PAK2, TTYH3, CLASRP, RUNX3, CXCR2, PCNT, SACK1H, TP53I11, FUBP3, STX18, MICAL1, SF3A1, UBR4, KMT2D, PELP1, ITGA5, PGRMC1, FCHO2, RASA3, LRBA, MAP1S, SMARCA4, RPP25L, SRSF4, NCOR1, EBAG9, NKX2-4, PRPSAP2, SELENOK, EHBP1, PDCD11, ELAC2, STMN3, MAP1B, CHD1L, BANP, EFHD2, PHF21A, ZNF772, KLC2, SON, RPL15, BCOR, SKA3, MAT2B, CDS2, PPP1R10, NOAZFP, PRKD3, FAM53B, RIN3, ATAD2B, TMF1, NFKB1, DNAJB6, CWC22, PPIG, MGA, TAB3, ZNF281, HLCS, MED12, VCP, RSRC2, MAP3K6, PPME1, MAGED2, ROCK1, BAP1, BRAT1, ANKRD11, BAZ2A, LIN37, PSMD11, PPP2R5E, TEAD3, SH2B2, IRF3, PHF3, MEN1, GOLM1, RPL32, SLX4, MAP1A, HNRNPUL2, TRIM56, SMIM13, ARHGEF7, YAF2, IQGAP2, GTF3C4, SHOX2, CDC40, UBAP2L, ZBTB17, ARHGEF2, PRR14, ZNF768, PRRC2A, OSBPL1A, NUFIP2, FUS, HSPG2, ZBTB35, MIS18A, BARD1, CENPN, GOLGB1, EIF5, CDK11B, SYNJ2BP, ARID1B, FNBP1, RMDN3, MLLT1, RAB44, NUP153, ELOA, TTC7A, INTS3, CTDSPL2, TBC1D5, FAM117A, BLM, KCNAB2, GPX5, HCLS1, ARHGEF18, RALBP1, KDM5A, GIGYF1, WIPI2, PPP1R11, SNRK, AKT2, TRIM28, TPRN, GTF3C2, FKBP5, RPL14, TRA2A, MLC1, CIRSR, CENPH, OTUD5, GIT1, PAPOLA, TMEM201, OGFR, ACTR8, ZNF446, HBP1, GTF3C3, DYNC1LI1, INCENP, BACH1, CPSF7, ANAPC2, CDC42EP4, AHNAK, SQSTM1, ARHGAP9, DOCK8, EDC4, MDN1, PAXBP1, RBM15B, KCTD12, ZGRF1, MSL3B, LBR, BOD1L1, STARD3NL, TJP2, AKAP1, CAD, TNS3, BAG4, CEP131, SNX2, FOXO3, PI4KB, PHF20, CEBPE, TMSB4X, SGK3, FNDC3A, SLU7, CMTR1, NASP, SKP2, DNAJC8, PLXNC1, HMGCS1, BRCA1, ANP32A, SLC35H1, DOK1, RPS6KA3, TMX1, CLK3, IRF2BP2, MPND, PPP6R1, NFKB2, DOT1L, IL1RAP, NFRKB, RNF168, BICD2, CEP57, ASS1, SEC16A, MTDH, SPINDOC, EIF4G3, SAMD1, SLC20A2, MAK16, TXNL1, MSL3, AIP, ATAD5, UHRF2, HMGXB4, STAT1, CCNY, N4BP1, RPL7L1, RPL13, EAF2, ATG13, GRIPAP1, CSTF2, NIBAN1, PGRMC2, DHX8, NSMCE4A, ZNF629, RPAP1, NSD3, MRC2, CCDC88B, MCRIP1, NR3C1, THOC1, ASPSCR1, MPHOSPH8, SCYL1, ARFGEF1, PA2G4, RNF123, EVI2B, TMPO, POLR2M, DCAF1, IQGAP1, NDC1, GOLGA2, CTPS1, ARHGAP11A, SETDB1, USP10, NCKIPSD, REST, GMIP, AKAP8L, FAF1, ARPC1B, NT5C2, LUZP1, VPS4B, THOC2, MECP2, MORC2, ZNF787, RPS3A, DHX34, RNF20, CCT8, SCNM1, YWHAB, AKAP17A, ANKRD54, MLXIPL, RARA, ZNF326, TLE4, HTATSF1, MTCL2, WDR62, SRP72, STIM1, CLK1, RPS2, DNAJC17, RPL23A, CDK14, PDHA1, HM13, SEPTIN2, PI4K2B, NAV3, ING5, RIC1, DCAF11, SNAPC4, UBE2I, NKAPD1, METTL14, PRPF40B, SASH1, SMARCA5, NRBF2, SLTM, LRIF1, SRPK2, KDM1A, ZFP36L2, SUGP2, BCL7C, KIF21A, ARGLU1, IFI16, VDAC1, MBNL1, ELF4, S100A9, RBM26, RRP36, CHD3, PTPN7, ATAD2, CLIC1, FLNB, IRX3, RFC1, PARD3, TOMM70, EEFSEC, LUC7L2, LRCH3, CLOCK, DUSP3, COL19A1, FZR1, ASCC2, ZMYM4, RAD23B, GGA2, OSBPL5, DNAJC9, RIC8A, TADA3, BCL2L13, PLCG2, LGALS1, MED8, PPA2, CYFIP1, FKBP4, DNM2, SCRN2, CLTC, ATL2, RFX3, MYBL2, HIC2, AKAP13, APOOL, ITFG2, PBXIP1, UBR2, POLM, NFATC3, ZNF512B, RGS14, CWC25, CHD2, ELF2, FYN, L3MBTL2, PARN, HARS2, SPTB, MEFV, PURB, SPICE1, PTBP1, LIG1, RAB3GAP1, EIF2A, DCTN2, CLASP1, TRIT1, ZNF740, USP8, TTC21A, ARFGEF2, GOLPH3, ARFGAP2, ZMYND11, ARHGAP35, SLC61A1, KNL1, SMG5, YTHDC2, STT3B, KIF1C, PTK2B, RAD54L2, ZNF592, MAP3K1, MAP2K2, DENND4A, BPTF, RBM25, REPS1, SYTL1, PPP1CC, KIFBP, MLF2, HDAC1, SGPP1, PRPF40A, PTPN12, ZMYND8, WRAP53, BRD2, CFL1, NDRG2, CRELD2, KATNA1, SRFBP1, RUBCN, STAT5A, FCER1G, KMT2C, FAM110A, TAX1BP1, RPS12, PRIM1, LY75, TLK2, MAP3K3, SYNRG, LYSMD2, CHMP1A, DNAJB1, RBM8A, ACOX1, SZT2, CALR, HOXA10, ANP32E, HNRNPA3, ALPK3, ATXN2, EIF3J, VAMP8, FBXL19, XPO4, TRERF1, GATAD2B, SASH3, PUM1, PRDM10, COPA, DDX10, BAHD1, UBTF, CHD8, ATF7IP, DMXL1, RNF31, MARK2, ATG16L1, ILF3, ELMO2, ZNF292, TMEM131, SLBP, PCYT1A, RFX2, MFF, PAK1, CDT1, PDXDC1, JPT1, GRIN3B, HPCAL1, KANK2, PAN3, YWHAH, GBF1, JUND, CLINT1, MED13L, TSC2, SAFB, SNX27, ACIN1, ZNF641, EIF5B, RNF11, KDM3B, HDAC7, MCOLN2, RAB11FIP1, PHLDB1, HDGFL2, MAP3K20, RRP9, SCML2, BRMS1, USO1, NSMCE3, PHF23, RPL28, CEP250, NDRG1, MKI67, HACD3, CAAP1, ZNF784, RCC1, KDM3A, EPN1, BECN1, PPP1R35, ASH2L, TASOR, CNNM4, UBA2, EML4, ARHGAP1, SF1, TOR1AIP1, PURA, SRRM2, API5, ERCC5, ITPRID2, RBL1, PRKACB, CDC20, AKNA, BMP2K, SIN3B, SNTB1, ABI1, MZT2B, NUP160, KANSL3, KHSRP, L3MBTL3, RAD21, HAUS1, MTPN, ICE1, SUGT1, STRIP2, TCEAL3, BRD4, CACYBP, KLC1, NOL12, DEAF1, LATS1, DIS3, ZNF24, SLC9A1, SMARCC2, SIK3, P4HA1, IKBKB, EPRS1, TOP2A, PHF8, HJURP, XRCC1, UTP18, SLC30A6, SRSF3, PLPP6, SENP7, LAMTOR1, SEC63, IRS2, LIN54, CDCA7L, CBFA2T3, EIF3B, ANKZF1, SPDL1, NAA10, USP7, PDE12, PSMC4, AKAP8, HAT1, PAGR1, TOE1, CCNL2, CORO7, ZFP91, WDHD1, MICALL1, PDE4C, MDC1, CEBPB, HSP90AA1, TTN, BICRA, SMARCE1, ATR, SUPT5H, CBX1, AP4E1, SPAG5, MRTO4, U2AF1, UBQLN1, ARID1A, SUB1, DOK2, NCAPG, FTSJ3, CEP43, ZNF513, TOP1, UTRN, MAD1L1, SPAG9, CDC23, CHCHD3, DCAF15, SKAP2, DOP1B, ARHGDIA, COG3, RCSD1, ANLN, MED1, BABAM1, BCAR1, YY1, ARFGAP1, QKI, FAM91A1, PDCD4, SHTN1, RALGAPA2, CCDC88A, CHERP, NCOR2, PGM1, BLTP2, SLC16A1, CUX1, POU2F1, PHKB, SLC31A2, PSMD8, NFIC, FAM193A, ATF2, RBL2, PPIL4, RLF, KDM1B, SYK, BASP1, NISCH, FOXL2, YRDC, CDC5L, TEX2, WDR43, PPP1R7, ZC3H4, PRKRA, STXBP5, TOP2B, EVL, RCOR2, PRKAB2, PHRF1, CENPB, NAA30, SMG8, CCDC82, PSMD2, HNRNPU, MED19, SETD1A, LEMD2, RRM2, N4BP2, FUBP1, RPRD2, SERINC1, DDX18, DUSP12, NIFK, USP24, ITSN1, TMEM164, ZNF217, SEC61B, RBM10, SNRPA1, STAT2, EP300, TBC1D10B, LRRC40, SMC3, CAP2, EIF3L, UBR5, H1-5, SGO1, PDE3B, OXSR1, MAP3K7, HMGN3, NCOA3, AEBP2, SNX15, RPP25, MYB, SET, EIF6, STIP1, SART1, NOL4L, SIN3A, ADD1, MANEA, ELL, GTPBP1, H1-2, PRRC2B, NAPA, OGA, RFX1, DDX46, BAD, DNMT1, CPSF6, UBA6, COG5, RNF113A, BCL7A, VIRMA, FXR2, BCL11A, BCLAF1, FOXK2, ZMYM2, PRKAR2A, TOPBP1, ZNF516, NCAPH2, PSD4, TSC1, GOLIM4, MTA2, RGS19, ICAM3, TBC1D2B, H4C1, SCRIB, IL16, DDX51, CCDC9, RYBP, SHISA6, FNDC3B, NHSL2, XRCC4, PDS5B, CNOT3, ESYT2, CRAMP1, HNRNPD, PRPF38A, ANAPC5, COIL, TALDO1, EZH2, ZBTB7A, LMNA, PAXX, BRD3, BAZ1A, GTPBP4, WDR33, SRSF7, AKT1, AKAP10, ARHGAP45, PRP4K, SIPA1, DNAAF5, ARHGAP30, MSH2, GGA3, FMNL1, PSMG1, TAF3, H1-3, PPP2CA, SNX5, PEX14, JADE1, CASP1, H1-10, SH2D4A, CARD8, ZBTB37, PEX5L, MAP3K2, RABL6, TLE3, UBXN4, ORC1, SPN, SNAP23, DBNL, SEC31A, ADAM17, KBTBD11, ZBTB44, SLC38A2, RNASEL, CDAN1, EIF4B, EIF4G2, TRAF7, ZNF318, CCSAP, PSMD3, BICRAL, HNRNPA1, SPECC1L, MFAP1, MYO9B, ALKBH5, LST1, MIEF1, PLEKHO2, NUP210, NEFH, UNC13B, SART3, SYNPO2, CUL4B, PDLIM7, HEATR1, ADNP, HASPIN, NES, KMT2B, KLF13, NMT1, DOK3, JMJD1C, PRKAA1, RERE, FANCI, ATG9A, RAD51AP1, NUP188, ARHGAP15, CSF1R, USP14, DMXL2, RBM6, ZKSCAN8, TNIP1, RING1, MYCBP2, MAP3K5, CEP41, GPI, PPIA, CLN3, TBK1, ACSL3, UBA1, SRC, RTN4, SCFD1, PPP4R2, MCM5, CREBBP, ATAD1, LASP1, POLR3C, U2AF2, TLE1, RPRD1B, FOXK1, IRX5, CDCA5, RAB5B, OTUD4, NOC2L, LIMA1, ANXA6, SRSF9, ZNF280C, PKN1, TERF2, IRF2BPL, ESCO2, SEC61A1, HNRNPLL, LPIN1, ZNF618, ATM, WASHC2A, HDAC2, MYO1F, SYNE2, USP36, MIB2, PXN, CHD4, CBX5, RELCH, MLLT10, CCDC137, PIAS1, VPS13D, RALGAPA1, BCL2L12, CLGN, HCK, JADE2, CHEK1, LIN28B, NRBP1, HRC, AATF, ATP13A1, PRKCSH, CBX8, CTNNBL1, LSP1, TNPO1, ABCC1, SLC26A6, USP42, SSRP1, U2SURP, TCF12, TSNAX, IWS1, SAMD4B, ZNHIT6, CEP350, SOCS6, WDR74, CASKIN1, ACSL4, PEAK1, CHRAC1, CCDC86, WIPF1, NT5C, RNF5, CEP63, DBP, HNRNPK, ORC6, NSF, BCL10, TRAFD1, RGPD4, KIAA0930, MYC, MPP2, KLF16, POLD3, AGPS, PABIR2, CRYBG1, ZBTB34, CGREF1, PPP1CB, CASP8AP2, IGF2BP2, EMSY, IKZF1, NBN, CANX, CFAP70, PANK2, CCDC88C, ZSCAN5A, E2F8, WDR11, NUCB2, ARHGEF11, MAPRE2, SCAMP3, RBM34, MAGEB2, SPIN1, PRR11, CSTF3, TGFBRAP1, SMARCA2, MYSM1, NET1, GP1BB, RINL, EYA3, RPL29, SRSF11, NUP35, UBXN7, ATE1, EPS15L1, DOCK10, METTL2B, GAPDH, MEX3C, SIRT1, SMTN, KIF2A, NEMF, G3BP1, CLDN23, ZC3H14, DDX54, TCEA1, PRMT2IP, ETV3, EIF3G, PPP1R9B, PWWP2A, GPA33, SRSF6, TNS1, UTP20, PRKD2, CENPT, STK11IP, CCAR1, DPYSL3, PBDC1, PABIR1, WDR3, SYNJ1, PTPN6, TSEN34, PRKDC, BRD8, SGTA, BRAP, RPTOR, CSNK1E, RASGRP4, LRCH1, RGL2, ESYT1, ARHGDIB, TCOF1, SPTBN1, GORASP1, CIZ1, SCAP, HNRNPM, SRRM1, GORASP2, PUS7, CBX4, SLCO4C1, FAR2, SMARCAD1, RPA1, ATIC, NUP205, CDK1, PRKCA, PTPN22, MYO1G, FAM117B, DIDO1, SCAF1, RBM5, NCF2, KIAA1191, HERC1, PTPN1, ACTN3, KLC4, ALG5, HNRNPUL1, SSH2, USF1, ESPNL, EIF3C, RAVER1, RPL24, GAPVD1, RC3H1, CHAF1B, ZBTB40, HDAC4, ACTBL2, TMC8, NCOA6, PANK4, NLRP1, TMEM160, FAM234A, SRSF1, POLR3G, MCMBP, SRCAP, UFL1, P3H1, MRPL19, RETREG3, LONP1, SLC4A7, WRNIP1, POLR2A, HYOU1, LYST, MACF1, ARL3, KIAA1143, C9orf40, PKM, BLZF1, ZNF521, CRY2, COG1, TSLIG2, VPS4A, TRPS1, USP22, STK32C, CRACR2A, MEX3D, MYEF2, MIER1, AAK1, PIP5K1A, ARID2, SSR1, RFFL, LARP4, FOXN3, UBXN1, LIN52, LIG3, DDX41, TGOLN2, TOX2, RPS8, TENM1, GLYR1, SF3B3, DACH1, EIF4EBP1, RPS3, INF2, ULK1, MATR3, UTS2B, CPSF1, RHBDF2, QSOX2, RBM12B, AHCTF1, ZNF609, GTF2I, MEF2A, RECQL4, SLK, MUS81, LILRB4, PKMYT1, NEK4, HEATR5B, NOLC1, PAK4, ACSS2, CREBZF, DENND4B, WDR26, DNM1, NUP133, ZNF638, SMARCD2, FASN, FGD3, WDR44, SUGP1, DNAJC19, ARHGAP25, FLII, PLIN3, DTD1, HSPD1, CEP152, OXR1, EIF4H, SYMPK, VDAC2, MEPCE, RNF220, UNG, PRKAR1A, IRAK3, BCKDK, ATRIP, ANKRD17, ADD3, TENT2, PML, TPR, USP34, KAT14, HNRNPH1, DDX39B, BYSL, BAZ1B, RMI1, FKBP15, MEOX1, NCK1, STRIP1, YJU2B, CALU, ALS2, ANKHD1, ERGIC3, BEGAIN, HECTD4, TXNDC9, PRSS12, FOXP2, CYSLTR1, INTS4, HSPA4L, XRCC6, RO60, DENND4C, RASAL3, APEX1, MIOS, HEXIM1, TMEM209, DDX39A, EME1, TTLL4, GOLM2, NECTIN2, ZFYVE19, WDR59, UBAP2, TASOR2, WWP2, UTP14A, EEF1D, RHOB, RPUSD1, CNNM3, TJAP1, MBD4, NPM1, RBM15, AIF1, VPS13C, HNRNPL, REEP3, LDLRAP1, PSMA5, TMEM230, HOXA11, RWDD2B, BRD1, VIPAS39, TFAP4, XRN2, ZNF511, INO80B, AP3B1, ELAVL1, PGAM1, RAD23A, TPI1, IQGAP3, CENPI, FOXP1, SUMO2, LARP1B, PPP1R14B, MTBP, BAG6, NUP58, RPLP2, RBMX, TRMT2A, ATXN2L, DDX21, SYNJ2, PI4K2A
